Gene lists read by software from the paper's tables and supplementary files (Rummagene). Names were converted to human gene symbols, whatever the organism studied; row order is not kept.

Genes (8): ENO2, GFAP, NCAM1, NEFL, NEFM, NES, NR2F2, TTF1
Column: Data_Sheet_1.pdf-5-Unnamed_0

Paper: PMC12753414
